Paper: PMC5007874
Gene lists read by software from the paper's tables and supplementary files (Rummagene). Names were converted to human gene symbols, whatever the organism studied; row order is not kept.

Column: v1.xml-Table_1-Gene
Genes (7): TIMP1, MMP14, MMP13, MMP3, CITED2, MMP8, GAPDH
